Paper: PMC10784340 (part 4 of 5)
Source: Rummagene, which extracts columns of genes from supplementary tables. Genes are given as human symbols even where the study used another organism, and not in the table's order.

Column: 43032_2023_1337_MOESM1_ESM.xlsx-Mutated_genes_in_each_group-VC17
Caption: gene expression protein and are predicted to affect the normal expression of the gene (**Supplementary materials**)  Supplementary file1 (XLSX 248 KB)
Genes (354): QRICH2, B3GNT6, DCDC1, NEK3, ABCC9, BCAT2, GPR39, CEP104, RASSF1, GRIP1, TMEM207, BDP1, CEP290, ZNF521, PRICKLE2, AFMID, LMAN1, POTEC, SPAST, CGN, ELL2, NCK1, SMIM29, PLK5, RAB40A, NCF1, IQSEC1, TTLL3, ARHGAP23, FPR1, DDX19A, ALOX15, TBC1D12, MUC16, SMC4, RBBP8, DENND2C, DEPTOR, OR13C2, UGT2B10, WDHD1, ZNF19, PRSS50, ADAM28, CORO1A, SOAT2, RECQL5, SEC16A, ELOA2, MROH7, LOC102724197, CEP112, KRTAP6-3, UNKL, TGFBI, GSN, CCR7, MFSD2A, IDH1, JMJD4, PKHD1L1, CPEB1, CATSPER2, HGFAC, GDF10, OPLAH, SNX18, EPHX3, KIF20B, FCSK, AGMO, QRFPR, PRX, KAT2A, COL7A1, PCDH15, UNC93B1, MDH2, UQCC2, USP10, LRRC28, ASPN, TRIM45, SULT1A1, UBXN6, COL18A1, SMTNL1, NUDT22, TULP1, TLN2, ZHX2, AP4E1, AKNA, IFITM5, IMP4, SELENOW, RNF17, POU4F1, SRGAP1, ANK3, TRAK1, NOTCH3, CILK1, ALS2, U2AF1L4, CD37, FREM1, BSN, CHSY1, HTT, OR11G2, CTAGE15, TREH, DNAI7, CFAP410, BRDT, CWC25, TULP4, GATA6, TRIM54, DNHD1, OLFML2B, PDCD5, AKR1E2, WDR19, KDM4C, NR3C2, GJB4, RNASE13, SMURF2, RYR2, ACSM1, TTC16, PTGIR, CUBN, SH3RF3, RIC8A, KDM4A, DST, HSP90AB1, COL5A1, DCHS1, SLC7A11, PDXDC1, ALDH9A1, FCAR, GFI1, TMPRSS13, FSCN2, TECTA, AGBL2, TBR1, MGA, FSIP2, CAD, FCAMR, PASK, HEBP2, KATNB1, MYO15B, KRT25, FSTL4, TMEM131L, PIP5K1A, ESPN, TSLIG3C, ZFYVE26, PQBP1, ANXA6, INF2, ZNF608, ACADSB, PTPRK, CYP4F3, MAP2K3, NCAM1, MTMR8, MON2, CLMN, TMPRSS3, RIPOR3, NPHP4, HFE, CEP128, CEP295, ZDHHC14, CTSK, PLEKHG1, HDAC11, PIEZO1, AP2A1, CPZ, ERVMER34-1, ALMS1, ARHGAP40, UGGT2, SYN2, BEST1, LONP1, STON2, PRPH, WASHC4, GPR162, CYP2C8, TBC1D2B, GRAMD1A, DCT, CACNA1B, EFEMP2, IGSF9, PRAMEF12, OR4K13, CECR2, COL4A6, RTTN, ZNFX1, GNRH2, HAS2, UBN2, RNF32, NELL1, HSPG2, OGDH, NOSTRIN, KBTBD12, MAML3, DUXB, ELF1, DPH6, KRTAP9-1, LARGE2, CD207, SEC22B, OTUD7B, ERCC4, TRIP4, ADAMTS19, PRPF6, SMG1, CHD3, NLRP13, PLD1, PTCD3, ATIC, COL6A3, OR4A16, IGSF11, CELSR1, ARHGEF17, SACS, HEATR9, RBPJ, PEG3, AHI1, SEMA4G, MYH15, BCAS4, ADAP1, DRAXIN, NLN, TTN, MS4A10, ZBED1, HELT, SBF1, F13A1, NSMAF, PLAAT4, ACTN2, GRIN2D, MTUS1, ANKLE1, H3-4, CR1, BPTF, TRIM16, NUP133, GPAT2, TIGD4, CCDC81, AKAP9, KIFAP3, GALK2, MICAL3, FRMD8, IST1, SERPINB7, TRAF3IP2, SCG3, RAB3IP, UBXN11, KIF20A, ZSWIM1, OR2S2, C16orf96, TLDC2, SVEP1, ARHGEF18, SYNE1, MBD6, LRRD1, NRG2, MCF2L, DGKB, HSPA1L, ATP10D, MED13L, KIF9, KNL1, SAP25, CACNB1, CHM, JPH3, DBT, MMP16, PIM3, MCRS1, KPNA7, PDC, ARPP21, SH2D4A, CCZ1, FRMPD2, CREM, KIF26B, NACAD, GALNTL6, EVI5, CEP164, ABHD17A, RMI1, KIAA0825, TOP3A, ARHGEF38, DNAH11, MMRN1, WNK2, OVOL1, RIPK2, KY, SDK1, GUCY2C, DCHS2, SPC25, TOGARAM1, PDE8B, KCNV2, ATP8B2, COL21A1, KIF6, CAPN1, PI4KA, ARPC1A, WDPCP

Column: 43032_2023_1337_MOESM1_ESM.xlsx-Mutated_genes_in_each_group-VC18
Caption: gene expression protein and are predicted to affect the normal expression of the gene (**Supplementary materials**)  Supplementary file1 (XLSX 248 KB)
Genes (380): IQSEC1, H6PD, ZFP90, CYTH2, CBR4, DDHD1, USP19, HYAL4, AKAP7, SPTB, CNTNAP2, NCOA3, CPNE9, PNPLA7, KCNV2, KRIT1, CROCC, SNAPC5, KLF3, TBC1D19, CEP120, CLIP1, TMEM161B, RASAL3, ARSH, MCEMP1, RAD51AP2, CMC2, GDF10, SCCPDH, UBXN11, RCBTB1, RINL, WDPCP, ZSCAN30, DNAJC10, TARS2, GTF2IRD1, C11orf21, SLC24A3, THOC3, RAP1GAP, NCBP1, ZNF654, DMD, FNIP2, SLC37A4, DHTKD1, ZNF132, AHNAK2, ERCC6, MYEOV, TMEM268, FDPS, METAP1D, CEP55, MCM7, MASP2, VASH1, LETMD1, USP38, MFSD2A, PRSS16, RALGAPA2, AKR1C1, SPAG17, DAB2IP, LRP1, PCDHB9, ALPK2, FMNL1, TMEM44, ZMYND15, ZNF675, CPTP, PHF2, DNAH7, SEMA3G, LPAR6, UGT2B28, GDAP2, SLC25A13, DPY19L1, DCP1A, CFAP184, SPAG8, NEFH, NAPRT, PRX, BRCA2, HOXC6, NT5DC4, ABCA6, IFT57, RASAL2, OR2B2, KRT13, NHSL1, NCOR2, POLE, EZR, ZFYVE19, C17orf100, CARD11, TMED1, ADA, CEP152, UVSSA, GPBP1L1, TRAF7, IRAK4, KIF17, DCTN4, TEP1, RIMKLB, ZGRF1, MYO9A, GOLGA6L2, ERMP1, KRTAP4-8, ARL11, COL13A1, CLEC5A, PITPNM2, TECR, ANKRD1, CCDC9, THADA, PCDHGA5, VWA8, PCDHGC4, RYR2, WEE1, CATSPER2, NLRC3, KAT6A, CDH20, ALDH1L2, SH3RF3, SLC25A47, FCHO2, CDK10, TMPRSS4, DTX2, GRIN3B, FGF20, MYRF, ALMS1, AOPEP, AMPD1, AS3MT, GABRA4, LTBP4, UIMC1, UBE3B, SUCO, FNDC3A, TET1, ABCA10, SLK, HEATR4, H1-3, AHNAK, DCHS1, BCL2L13, MIER2, GFPT2, KRTAP10-2, FCGBP, LRRC8A, SIPA1L3, HAS3, FGF4, ABCA5, ABCB8, TOP3B, VPS52, NUP214, COL9A3, CLEC4A, ADAMTS19, LIMK1, ZFHX4, MORN3, SIK2, NDUFAF1, PLCB1, SCD, KIAA0930, LMTK1, GFI1, CCER2, SRGAP1, TBC1D2B, KIF20B, COPS7B, ACKR5, PLCZ1, PCP2, LY86, MYO1H, TMEM138, OBSCN, MUC19, MRPS12, MDH1, FBN3, RNF34, ANXA7, STARD6, IQCH, KNTC1, TANC2, DST, ZNF98, RIC8A, NAALAD2, TUBGCP6, SINHCAF, EGFR, ANKS3, MACF1, PDE9A, TENM2, PACS1, ARF4, PRDM2, NCSTN, NPEPPS, KIF21B, CDAN1, SYMPK, BPIFB3, ASAP3, TRO, ELAC2, TTN, ADRM1, TUBGCP2, CD209, CCDC177, GAL3ST1, FERMT2, IFIT5, GIT1, EEF1D, REEP3, EPHA10, TBC1D10B, PANX3, PCDHA8, ARHGEF40, ADAMTS13, PDXP, SCAND3, WNT1, AHSG, ASB4, ATP6V0A4, MRPL43, BDH1, GPR75, SSUH2, OR1G1, SLC26A5, ABHD6, MGAT4D, ORAI3, TES, RBM45, SLC12A1, RELB, BDP1, FRMD1, AOX1, DSE, MEIOB, GPHRB, XIRP2, ABCA4, HAVCR1, GPR161, MYO1F, RIPOR1, GNL3, SLC2A7, VIPR2, NOX4, ARRDC1, ZG16B, SULF2, USP36, PHIP, HEXA, USP25, MYO5C, ADAMTS15, MCPH1, CENATAC, CYP3A5, COL6A3, CCDC51, MYH11, SUMF2, PRAG1, KLHL10, NOL6, TXNRD3, SPECC1L, MRPL9, HOGA1, MYO5B, TREH, PARS2, KANK2, SALL3, RIPOR2, INPP5K, CAPN9, CDC14A, DGLUCY, MYOF, SYT15, GPR6, SLC27A4, TBC1D17, ZNF835, CACNA1A, OGFOD1, PRRT3, MUC5B, KDM5D, IGSF9B, CPT1A, HSD11B2, SLC35D3, PIK3CB, FAM20C, PSG9, GSPT1, DCP1B, UCK1, NRDE2, HOOK3, ARFGAP3, FMO3, SUCNR1, GALK2, TPR, FRAS1, AIFM3, ACTR3C, TTLL8, EVPL, NUMBL, IST1, OR51E1, MAP1A, ADGRF3, PCCB, RUBCN, PFKL, FLII, PLEKHM2, HR, ANAPC1, EIF3K, RAPSN, NMU, PDCL3, KCND1, AGXT, ATXN3, TUT1, MYOM2, PPP1R27, SIRT7, HNRNPDL, SDK2, RANBP2

Column: 43032_2023_1337_MOESM1_ESM.xlsx-Mutated_genes_in_each_group-VC19
Caption: gene expression protein and are predicted to affect the normal expression of the gene (**Supplementary materials**)  Supplementary file1 (XLSX 248 KB)
Genes (314): STARD3, ZNF853, TMEM260, COMMD5, ARHGAP12, DOP1B, FBN3, HECTD3, SLC26A11, ECHDC1, KRT27, TTN, CDX4, RTP5, ASZ1, NRAP, SDR9C7, ZNF628, PTPRK, CHD1L, TDP1, FAT1, METTL15, GALNT10, VSIG8, ACSS1, TRPM4, DCAKD, PKD1, ANO2, UPF3A, OR8K3, PCDH18, NEB, GRPEL1, DNAH14, LAMTOR1, CNTN3, GANC, PRRC2A, C1orf167, KPNA7, MCTP2, TLR3, BHMT, ZNF644, VPS13B, CLASP1, MYH2, ATP9B, SH3PXD2A, ABCD3, CTDP1, ANTXRL, SPHKAP, PRH2, NOTO, LCORL, HOGA1, INPP4A, HOXD8, TRIO, LCE2A, ENPP6, PKLR, ZSCAN22, SLC35G1, RGP1, BEND6, RHOT2, AHI1, TC2N, UBR4, ZNF385A, ASB4, PIK3R5, SNRPC, CCPG1, PRDM4, PPARGC1B, PPIF, SULT1E1, TBX15, FCSK, SLFN13, PEX1, IST1, PGLYRP2, ZHX1, ADGRL1, CFAP65, TCP11L2, PAK4, CLHC1, RNF168, UMODL1, EPHX4, TJP3, CFAP119, CAMSAP3, FRA10AC1, HRCT1, ASMT, EML2, ITIH4, ADAMTS4, GPR135, SLC35G6, SOX10, AXDND1, MPND, MCF2L, INTS1, CHLSN, ACTR3C, ST8SIA3, SOX30, NT5C1A, MYBPC2, ZFHX4, PAX8, PCDHB9, MMP8, SEC22B, TRRAP, ERCC6, ANAPC1, MUC5B, PARP4, ESS2, GBA1, FMN1, SLC7A8, USP39, ARHGAP19, KNDC1, CCDC9, GPR137C, HOXA11, DNAI7, ADAMTS9, RPL28, ABCF3, BCORL1, ABCB10, TCP11, RSPH9, USH1C, RBM20, ISCU, MET, HMCN1, TARBP1, SACK1E, MCC, CALHM3, TNRC6B, ARL9, NME8, GFI1, HLA-B, STX2, CEL, ZSWIM5, HCLS1, GRIN3B, NACA2, APOA2, TMEM190, KMT2C, ZNF469, GAL3ST2, SNAPC2, DRD3, SPMIP8, E2F3, ALMS1, ITPR3, SIK3, LILRB2, LSM10, CDH23, ZSWIM4, DCAF6, DPP7, FBLN7, SMYD4, MYH1, RETNLB, PPFIA4, TAF5, PGBD5, DCP1A, MYO3A, CRIP3, DBT, MAPT, TEX46, CEMIP2, ASAP3, GRK1, KCNG1, CCDC30, SLITRK5, HELQ, CYP4F2, NAT8, C2, SLC37A1, ZFP36L2, MAN2B1, POLQ, MTMR4, MICAL2, UPK2, MIA2, LGALS12, MIB2, ZNF233, COL4A3, KALRN, MUC22, FASN, SACS, LGALSL, TNPO3, SCCPDH, UBXN11, WDPCP, NT5DC4, OR4X1, MRNIP, DNAH5, KAT2A, ANKRD2, SLC5A8, LAMB2, TMEM192, CPAP, USP2, ZNF285, FYB1, ZNF19, RAD52, NTN5, ARRDC5, RHBDL3, ANKIB1, CCDC7, VCPIP1, TAS2R42, MAN1B1, SUGCT, AHNAK2, NOXO1, PKHD1L1, ERCC3, CCDC77, SLC41A3, LPAR5, C2orf80, TEAD1, XRCC1, NLRP14, TRAP1, ASAP1, NMU, VCAN, EIF3G, IL17RA, TELO2, ORC1, CPO, DNAH9, CFAP74, TXK, TRIML2, MROH7, RP1L1, CLUH, CTDSPL, RELN, RNF207, NPAS1, KMT5C, MAGI2, JMJD1C, SHISA5, MNT, SFTPB, DIP2B, ANKRD22, ENTPD3, TAF1D, ELN, RPL14, QRICH2, CCDC142, FAT3, KIAA0040, OR5M9, SULT1C4, PROSER2, ZNF148, ZNF780B, COL9A1, COL6A6, EPPK1, CCZ1, DNAH3, PRRX2, CPEB3, PKD1L1, SYCP2L

Column: 43032_2023_1337_MOESM1_ESM.xlsx-Mutated_genes_in_each_group-NC01
Caption: gene expression protein and are predicted to affect the normal expression of the gene (**Supplementary materials**)  Supplementary file1 (XLSX 248 KB)
Genes (321): AUTS2, FCER2, ZNF577, NEFH, NARS1, CCDC88B, GLYATL3, FAM120B, MAST4, NRP1, NEK9, TBC1D22A, ANXA7, HHIPL2, CCDC102A, PRR19, DNHD1, CCNJL, SERINC2, ASPM, BCAS4, TLE2, TSPAN19, ADRA1B, PGR, PSMB11, NEBL, CELSR1, BHMT2, PLTP, ATL2, KCTD15, GOLGA6L2, LAMC3, OR13C2, NRIP1, BEND3, MYO1F, ARVCF, FARP1, BTBD8, RSPH9, SLC29A4, SYN3, GRAMD2B, ANKRD66, MYBPH, AQP5, PCDHB7, POM121C, USP32, MEF2A, CYP2B6, LNPEP, TTN, SLC37A4, ZFHX3, CCDC148, TNC, SRP68, TRMT5, TTC17, ADAM28, SLK, IST1, PLCH2, CDK3, MICA, PCDH1, DIAPH1, FOXN4, GPI, SLC13A2, HEATR4, GLI1, PNMA2, CAPN9, SH2B3, NEIL1, PXYLP1, SERPINB2, HOXB1, PTTG1IP, NBPF1, ARHGEF17, TSTD2, NEMF, IGSF9, PPIG, G6PC2, CKAP4, SLCO2B1, TEPSIN, ID4, MCM3AP, NPIPB5, NHSL1, ABCA10, ZMIZ2, SCAF4, PSME4, MAGEL2, FKBP4, ULK1, UBXN11, HIP1R, ABCF3, CHST4, NPR2, ZFP91, NEO1, CDC42BPG, EEPD1, CCP110, IKZF4, SLC25A48, UPF3A, CEP83, DIS3, EPS8L3, MAZ, PHF21A, SLC41A1, DHCR7, MINDY4, HJV, CGNL1, GRIK2, ZNF589, WDR4, SLC26A5, CSMD1, ZFYVE28, LMTK1, DIDO1, MCAT, SDK1, PCDHB5, PLCB4, SNRK, ELN, MEGF9, IFIH1, FNDC9, SPEG, PRLR, CHLSN, HLTF, ARID2, TRPM3, PDE1B, RYR1, ABCB5, RAB19, C5, EVI2B, CDCA8, BLM, KIAA1755, CSPG4, UBR4, SIGLECL1, VPS13D, ICAM1, ARNT, ZBED11, SLC61A1, SHLD2, H2BC3, GTPBP6, CORO2A, AAGAB, DBT, RNF157, LRFN4, DNAH6, KIT, TFAP2E, KIF26B, SFTPA1, TBP, HOMER2, ITGA2, OR52L1, ZPR1, DHX30, GOLGA4, KRT1, TRIM21, TSPAN10, ADAM33, ABCC9, ANGPTL7, MYO1C, PCDHB14, TMEM39B, PLEC, PLXNA2, ZNF101, TOR4A, ZNF280A, PCCB, METTL2B, TNIP1, B3GAT3, H6PD, CRIP3, GREB1, CASTOR1, MYRF, CCT3, PRTG, OTOG, USP38, TTBK2, NPEPPS, FNDC1, CAMK2B, LRRC39, ALG1, GBA3, CCDC183, CDH23, PPFIA3, SLC38A4, NT5DC4, USP29, TASOR2, PRAG1, NOTO, ZAR1, STAB1, DES, EHD3, ZNF660, TNRC6C, SAMM50, NBR1, TPO, ADAM8, SCAMP2, ZNF281, NOTCH3, UGT3A1, ANKLE1, GPR161, SEPTIN1, PRDM9, ACTR3C, SCGB3A1, PLXNA3, DCAF1, KRT2, KMT2A, UBAP2, EVPL, TLR1, DGKH, ATP5F1D, ACE, STS, FAM174B, ODF1, CCDC180, ZFYVE19, DLEC1, RGMB, ADAP1, PRKAB2, NOS2, DDX51, BPTF, SALL4, MUC16, GOLM1, OPLAH, QRICH2, SUSD2, BDP1, PRR35, PPOX, ABCA5, ULK4, GLOD4, COL27A1, NDUFAF2, DNAH11, USH2A, FAT1, STAB2, PCK2, EPSTI1, FRAS1, NALF1, DNAI2, ZNF233, PTPRB, CLDN10, CATSPER2, CDK11A, TBCK, AOAH, TMEM191B, ELAVL4, TAB1, DYNC1H1, EVX1, NCEH1, RFNG, TRIM59, MROH5, CEP295, SLC6A19, DAPK3, VIPAS39, PADI2, WNT9A, IFT122, KDM5A, TRMT2B, DDHD1

Column: 43032_2023_1337_MOESM1_ESM.xlsx-Mutated_genes_in_each_group-NC02
Caption: gene expression protein and are predicted to affect the normal expression of the gene (**Supplementary materials**)  Supplementary file1 (XLSX 248 KB)
Genes (351): HSPB2, PCDH9, PI4KA, HEG1, ERBB3, SEC24D, LYRM9, CDHR1, ELAC2, ZNF37A, MTUS1, MROH9, DMRTA1, MKI67, TF, MEGF8, P2RX2, ZNF268, KTN1, MUC16, ZNF148, COG3, KIF26B, HPS3, SFMBT2, DNAH9, MYO15A, RAPGEF5, SPECC1L, FAT4, TIMM10B, MAP1S, SLC14A1, TNNT1, GPRIN2, PIWIL3, UNC93A, DOK6, MYH1, CACNA1A, THAP11, AHNAK2, CRYBG2, EMILIN2, KCNT1, TSPYL2, DEAF1, PADI3, ASIC4, ZNF12, SLC43A2, EPN3, NFX1, VPS18, SORL1, AKAP9, CAGE1, PLOD1, OTOG, COL5A2, TTN, LMO7, SETD1B, ZNF875, CSMD3, THNSL2, FAM120AOS, C14orf93, GNB4, SLC5A4, TESMIN, PLEKHG5, BPTF, RNASEH2B, STARD8, TES, FCGBP, CCDC171, AQP7, CNOT3, RGS12, ZNF316, RFXANK, ABCC11, ATP13A2, SVOPL, PAQR6, FGD4, ZNF418, GOLGA5, FITM1, IGSF9, ATRIP, RHBG, RPP38, STARD9, COL16A1, MCU, SAP130, HCN4, RGPD4, ATP11B, FANCA, LRP6, CHRM2, RUNX1T1, FMNL2, VPS13C, FBXO30, SANBR, CFTR, WNK3, FGF22, TMEM259, CNGB1, ULK4, EGFL8, BAHD1, ZDHHC6, HMCN2, CCDC125, UBE3B, CHD5, CST3, IL10, COLGALT2, C19orf33, PDLIM2, RMDN1, KRTAP4-4, ATP5F1B, UCN3, PSTK, MTMR10, SPTBN5, TSTD3P, TRIP6, RNPC3, GBA1, SLC67A2, DZIP1L, ATIC, PHACTR2, TAF1L, GOLGA6L2, CSRP2, STK36, UBE2Q2, NLRP4, EID2B, SEC22B, MYCBP2, ATXN1, MUC13, ATAD3C, AMY2A, CLCN1, LANCL1, MAN2C1, DNAI7, TMEM63A, CDK11A, CCDC127, L3MBTL3, DCBLD1, CCDC170, LOXHD1, NPEPPS, CBLB, FBRSL1, NHERF2, MMP12, TPSG1, ITGB4, AKAP17A, MYO15B, C11orf65, CEP97, ZBTB25, ULK1, MRPL38, TRPV1, FREM1, SPDL1, PRAM1, USH2A, PDCD11, WSCD2, C17orf100, LMTK2, GPNMB, ARHGAP39, ZNF518B, PDGFRB, ZNF699, ODAD3, MCM3, LTBP4, KIFC3, FOXD3, OR2S2, RAPGEFL1, CASTOR1, KIF5A, CPPED1, VTN, CCDC177, PYGM, E2F4, GRIN3A, LRRK1, PPP1R15A, POLRMT, SPAG16, ZC4H2, CCDC40, INO80E, TUBA3C, PLXNA1, PPP1R3A, TENM3, SERINC2, FOXD1, GAK, ODAD4, ATXN7L2, MARCO, CLDN17, AGO3, MYO7B, PLOD3, CEACAM21, PPP1R16B, MST1, CAND2, PITPNM3, FAM124A, MMP17, BTBD9, SLC39A11, HSPG2, NCAPD2, RYR1, IQCC, GPR17, IST1, GRHL3, DCHS1, SLC9B2, LSM14A, POR, CDH12, SCNN1D, CIB1, DDR1, PTK7, ZC2HC1C, TM9SF2, BEND3, MRTFB, FBLN1, NTN3, MCM10, LILRA1, NUDT6, MTA3, UGT1A8, RAPGEF3, RASSF10, ATP2B4, PCNX1, NCKAP5L, KRTAP4-3, GIPR, PANK1, NEFH, GPR179, VCL, VWA2, NRXN2, POU2F1, CYP27A1, RHPN1, THSD7A, ZP1, SLC25A35, TTC38, TMEM51, ZNF778, STEAP3, EHHADH, VTI1A, SMIM43, SLAMF8, TDRD9, SDR39U1, RNASE13, GPR162, CCHCR1, KIAA1671, METTL27, RAE1, B3GNT9, TULP1, FNDC7, POMGNT1, TEKTIP1, POP4, FAS, RARS1, PDS5B, WFDC10A, CEP85, CEP164, MAGEB4, TOX4, DCC, METTL25B, NT5DC4, TARS2, SAC3D1, NFKBIZ, MED24, ACACA, EPHX3, PSMB9, SAMD1, PKHD1, SARS2, SLC2A7, MED23, CHST2, XPO7, REV3L, KRABD3, PMFBP1, UBAP2L, ADCY7, KAZN, OR51B2, PRPF18, SPHKAP, ZNF618, ACTR3C, TBC1D9, ADPRHL1, DPYSL2, PNPLA1, ABHD2, VAV1, FZD1

Column: 43032_2023_1337_MOESM1_ESM.xlsx-Mutated_genes_in_each_group-NC03
Caption: gene expression protein and are predicted to affect the normal expression of the gene (**Supplementary materials**)  Supplementary file1 (XLSX 248 KB)
Genes (336): GC, FAM168B, COL6A2, CTU2, GRM4, AOAH, MAL2, SLC25A33, EMC7, ITGB4, FOXN3, OAS3, IQSEC1, SIDT1, RIC8A, DHRS3, JAK1, PLEKHG1, PSPC1, ATP8B4, EPB41L2, ZNF730, ZFAT, OR7A17, ESPNL, WDR17, DDX54, GTF3A, ZC3H4, IST1, NCAN, PALM3, SLC2A11, EMILIN2, P4HA2, CRYBG3, DNAH12, FAM174B, ANTXRL, NOL3, RNF213, NEFH, VDR, AOC3, RELN, SCAPER, TUT7, MMUT, RTKN2, MYCL, ASTN1, AQP1, OR5AU1, ROR2, NLN, OSBPL10, CRTC1, DLK1, CPA2, TBR1, WNK1, SNRPB, ACTR3C, DENND4A, ASPM, MATN4, ACOXL, SCN4A, ACE, SCFD1, TRAPPC3L, ZNF493, COL10A1, HOMER3, AP1S3, NOC2L, TP53BP1, CSF2RB, SULT1C4, NRTN, CCDC60, ZNF521, LRBA, RASD2, TNIK, GOLPH3L, DENND4B, OR13A1, BAIAP2L2, POGLUT3, DYSF, NUS1, TLN2, GCC1, PLXNA4, LMBRD1, CPLANE1, PAPPA2, WASHC2A, SELENOP, RAG1, NINL, ALCAM, VWA3B, OR7A5, ACAN, SEMA4D, B3GALNT2, TRIM38, UBAC1, SEC24B, CYP2F1, RBM12, CCDC88C, OR13C9, ARVCF, LIMK1, WDR37, MAN2B1, LFNG, LRIG1, MCTP2, SHROOM2, CCSER2, CIMAP3, HMCN1, KMT2D, ABCA10, TJP1, UGT1A5, SBK3, TRAK1, KLHL1, TMEM109, PRAG1, SCRG1, MLXIPL, TBX20, CNBD1, MUC5B, ZNF148, NDRG4, STX18, MEX3C, ABCC2, FLG2, MICALL2, MYPOP, RIMBP3, DNMBP, EFTUD2, ZNF836, MMRN1, NEK7, CHCHD3, NANOS1, ENTPD3, PLD2, ZFHX3, CDCP2, LPP, NFKB1, MED15, LGMN, GLIPR1L1, MAK16, SLC2A7, DDX47, PRPF38B, SEMA3G, KLHL41, IRAK2, BTRC, KDM4B, CLRN3, RUNX1T1, BLTP3B, KCNG4, MICAL2, CARD19, DNHD1, PCDHB6, GATM, LCMT2, NTNG1, NLE1, LRRC4C, CNTD1, MYO15B, STK38, PCDHB9, CYB5R3, CDSN, CCDC61, HIF3A, KLC3, TRIP11, FBN3, SIDT2, COX15, PLEKHG3, DEAF1, HEG1, PTPDC1, FBLN2, IGDCC3, ZNF572, MYH10, SLC22A9, HMCN2, MAP3K6, CLNS1A, VPS13A, C8orf58, TOE1, CSTPP1, POLE, ABCA6, AP4E1, PCDHB16, RAB11FIP1, KCNA10, RND3, GABRE, CNTN1, TSPYL6, OR4N5, IRS1, MAP7D1, ACACB, IFIT1B, RPH3AL, ABCB11, GPRIN2, ATP13A1, PRKD3, NOXO1, MTREX, ZNF284, MTUS2, PTPN9, RASAL1, NPHP3, ZNF668, TTN, VPS53, BAHCC1, ZNF644, DCC, ZNF608, MGAM2, EHHADH, PYHIN1, FOXM1, GABRG3, CCT3, PFKFB1, PDE4DIP, GUF1, KRTAP5-4, CWC25, TASOR, CSTF2T, GADL1, NRAP, EPS15, GCC2, PLEKHG6, OR10H4, GGH, DCTN1, NFATC2, NFE2L3, CGB7, HJURP, MAGEB4, PIK3C2G, TUBGCP2, PRG4, FLNC, DLC1, SAFB, CAMSAP1, BEND3, TTC12, ARHGEF18, OR6N2, CNPPD1, CHMP4C, CCT6A, IMP3, SHOX, ZNF580, UGT2B4, AGAP2, PRRC2C, APOA2, TRIOBP, LZTS1, HEATR1, AVPR1A, OR1N1, KRT6B, LIMK2, TTC28, TMEM132B, ABCC3, ABI3BP, ADPRHL1, IFT38, RUFY2, GTF2H1, VPS13C, TMC5, ECT2L, ADCY4, RTF2, ATN1, SACK1D, PCLO, FLT4, DCAF8L1, SCN11A, CMTR1, MYO15A, MUC16, UNC5B, SNW1, FEZ1, AHNAK, COBL, ANKRD66, MITD1, FBXO44, ALPP, ESCO2

Column: 43032_2023_1337_MOESM1_ESM.xlsx-Mutated_genes_in_each_group-NC04
Caption: gene expression protein and are predicted to affect the normal expression of the gene (**Supplementary materials**)  Supplementary file1 (XLSX 248 KB)
Genes (358): CUL9, CLSPN, ACTR3C, LYSMD4, EPB41L4A, PRR23B, TBC1D9B, PXMP4, CNKSR1, MINAR1, PDE11A, FYCO1, MGAT5, MICALL2, NOTCH3, AGPAT5, ZNF507, ALDH18A1, MTMR14, IRF5, CARD19, CATSPERD, NRG1, VPS13A, ANGPTL2, ANKRD66, PRKDC, MLIP, KRTAP1-3, KANSL3, QRICH2, RPL27A, CEP131, DUOX1, THBS1, GSTA1, SCCPDH, EFR3B, TTYH2, SYNPO2, GOLGA6L2, GCN1, CAPN9, PLA2G7, TMC5, ACBD5, IL36B, FAM174B, WIPF3, HOGA1, APOL4, AQP8, CREB3L1, ING5, UBXN11, MAST1, ENDOU, RNF24, KANK1, ORMDL2, LRRK2, POLR3G, NEFH, PZP, KRT2, ERCC6L2, KLHL1, YIF1B, FDFT1, SKA3, PPP1R12B, PCDH20, HMGXB3, MYO5A, PTGDR2, KYAT3, CCN5, SERTAD4, SPC24, PPP1R10, NGB, ABCB9, DPYSL3, NOMO1, PPP2R2B, GPNMB, OR5K1, SEC24D, GJD4, KMT5C, PPFIA1, NCSTN, DMXL2, MUC16, ATXN3, NKX2-3, ORC3, FLG2, GGT5, MAP3K20, LFNG, DNER, WDR7, MCC, SMG8, TDG, ARID5B, DCC, MYO6, OR5D18, RAP1GAP, OTOA, YDJC, ABCA1, NDUFS1, COL27A1, USP6NL, TRMT5, OXTR, HOXD10, LRRC8C, NF1, COL5A3, ATG4C, GOLM1, CNMD, MKRN2, OGFOD1, DAP3, MSX1, OSBPL10, STXBP5L, FDXR, SPAG11B, DNMBP, CAVIN2, VPS28, TRIP10, COL23A1, DUSP29, FCER2, SDCCAG8, KIN, NUTM2G, LAG3, GBP3, TCIRG1, NPEPPS, CCDC180, WDR72, SAMD14, NUTM1, ODAD4, SERPINF1, FAM161B, SLC2A7, MYH7, EFCAB13, ANKRD1, TTC32, CHRDL2, DSG1, POGZ, IMPG1, ANKFY1, DCHS1, FOXB2, ZNF101, POU2AF2, ARID3A, KCNJ1, DDX25, CST1, OSM, BBS2, CAAP1, ITPR2, A1CF, DEFB125, FAHD2B, REC8, SERHL2, HOXA7, KIAA1143, CTC1, CACNA1H, CCDC13, RRP9, ZNF521, CDCP1, ITSN2, DNAH6, TESPA1, NAXD, FKBP10, KIF20B, BPTF, ASPSCR1, SLC12A2, PIWIL2, PLEKHA1, ZFHX3, EOGT, TRMT10B, NFATC1, CCDC136, KRABD3, CLINT1, AKAP9, TMPRSS6, SYNE2, TRAK1, PRR14L, MEF2A, NEB, RC3H1, CCDC60, LIMA1, RNF186, LIPI, DACT3, HIPK4, UMOD, ABCA13, CETP, IKZF4, LCN1, SYNM, ESYT1, OR13C2, ZNF667, GLIS1, KRT38, ZNF433, VAMP4, DEFB1, DNAH7, CHD5, PBX2, MRPL40, GAA, ENOSF1, APOBR, NCOR2, CHST15, FZD10, DSCAML1, ULK4, MYCBP2, CCDC191, IQGAP3, LAMB1, CD300LF, ARMCX3, FHAD1, AKNAD1, ABCA4, NPC1, MDN1, DYNC2H1, ZNF221, USP24, WRNIP1, GFI1, TMEM168, MLLT10, PHGDH, TTC28, ERMAP, LRRC28, CFAP46, TTC14, ECE1, CFAP126, TUBGCP2, EPB41L4B, CEP128, CD1D, SEMA6D, THBS2, NAT10, RBPJ, MYBPC3, DLAT, ALMS1, RUNX2, VASN, CDK19, SASH1, PIEZO1, EHHADH, OR4K2, HYDIN, SLC25A4, TTC6, OR9K2, GPR33, IRF4, F12, TIGD6, MYH8, OR2B2, KRT10, SP100, TNIK, NQO1, SUPT5H, RMND5B, MYH2, SNAPC4, MITD1, NAPRT, MARCHF1, ALOX15, GTF2A2, DNHD1, SLC61A1, CNTNAP4, SGIP1, RUFY4, ZNF671, CCDC80, TTLL4, EEF1D, MAP7, HLTF, CARNS1, SPAG5, TNFAIP3, NAA11, NEBL, MAGEB4, TTN, CPNE3, TDRD7, OTUD3, IST1, ZNF556, OR1S1, JPH2, MYO18B, TAF6, MYO1A, PI4K2B, VSIG2, PRICKLE4, RADX, TMEM119, CPZ, DENND4C, PTPRF, MMRN1, CPAMD8, RAB11FIP5, ECT2L, ZNF148, ACADVL, USP16

Column: 43032_2023_1337_MOESM1_ESM.xlsx-Mutated_genes_in_each_group-NC05
Caption: gene expression protein and are predicted to affect the normal expression of the gene (**Supplementary materials**)  Supplementary file1 (XLSX 248 KB)
Genes (336): ABHD16A, NOX4, FEZF1, OR2C3, ABCC11, BAK1, NMI, VSIG2, VPS13A, ULBP1, PRSS1, TJP3, PCDHA4, KIRREL2, CLIC3, AOAH, STARD9, TNN, NHSL1, SYNPO2, LRP2, TXNRD2, RNASE3, IPO7, ASPSCR1, METTL2B, OTOP3, EXOSC5, TGIF1, TRPM2, OPCML, ACTL9, REEP2, PPL, POTEH, FER1L6, ELAPOR2, CALB1, RAX, POLK, SERAC1, FAM124A, PLCL2, DCN, LAMB3, IPO5, ASCC2, CNTNAP2, ZNF268, KCTD1, PLEKHG3, USP20, HMGXB4, DPP6, CASP7, SULT1A1, OR13C2, DISC1, DNAH8, SLC7A6, PELP1, NSMAF, UNC93A, RNF13, ADAMTSL3, PCDHA9, SERPINB12, CKB, CSMD3, ZNF281, DPM1, GOLGA3, CPN1, MFAP2, EPG5, DNAH14, OR1A2, PABPC3, GOLGA5, MYO9A, IGFALS, NDST1, TPTE, ALOX15, KDM3A, HIVEP1, NLRP10, OR5B3, UGT2B11, LCE1F, KLRD1, TULP4, YIPF7, COL19A1, MEI1, H2AC4, CEP97, KATNAL2, CCR7, ADGB, GSR, LAMA2, GPX2, CDKL2, TAF1C, EPB41, SYNE2, AHNAK, SPEG, GOLGA8M, ALDH3A2, ZFHX4, PIK3R2, MED25, CSMD2, GLDC, DNMT3L, AKR1B10, TECPR2, OXR1, RASGRF2, EFEMP1, COL7A1, SPMAP2, BMP2K, PIGG, MAP7D2, OR1D4, NCAPG, PRG3, TTC39A, FAIM2, NMRAL1, TMPRSS9, KYNU, RHBG, GARIN1B, MUC19, MTTP, SAMSN1, XIRP2, RIC8A, BPTF, FOXJ2, SEC31B, ABL1, PCDH1, SDK1, SERINC2, ATP7A, CYP4F2, WDR11, TSPOAP1, UFC1, PSG4, JAG2, TMEM145, DNAH3, PLEKHA6, PSPC1, NKAPL, PNMA2, EPB41L1, PARP4, KIF17, NDUFAF7, ZMIZ1, LCOR, CEL, GOLGA6L2, CAMTA1, VWDE, TBX20, IFIT1B, DYNC1LI2, NR0B2, NPC1, NAA38, ACTN2, ATP8A2, GLB1, OBSL1, SELENOW, PPP2R5E, SETD9, LRRK2, KNTC1, ACAD9, WDR19, MUC5AC, NIBAN2, PCDHB10, SNRK, IGSF9, TTBK2, CYP27A1, ITGA2, KRT83, TMEM168, ADCY2, AKR1B15, ZNF667, LSP1, CHD2, ABCC12, OTOGL, XDH, RAB24, PTPN13, KXD1, NYNRIN, PRTG, LARS1, UNC45A, ZDHHC23, CKAP2, NUP35, RANBP3L, NHLRC1, MAIP1, MARCHF1, SLC37A4, GTPBP3, RGS3, PSD3, PARP1, MARCHF8, LLGL1, BAIAP2L2, TRAPPC13, SLC30A2, CALML6, OR1K1, MAML3, WFS1, KANK1, FAM186B, OR4K15, ETS2, MUC16, ACTBL2, TTC7A, AGTR1, PCDH8, AVIL, THAP7, ANKRD61, ZNF544, OBSCN, SYTL3, REXO1, TRAPPC8, SIGLEC1, CLDN17, STAP2, CMYA5, PRKD1, GPRC5C, ZZEF1, LRCH1, TENM2, ZNF341, PLCG1, MUC4, PLCXD1, SMG7, KICS2, SLC9C1, ACAN, CYP3A43, ADAM21, FNIP1, PIGV, WDR81, IFT140, PCDHB8, HARS1, DOCK5, VILL, DPH6, ZNF433, DNAH7, SACK1G, CYP3A5, JPH3, MRE11, CBR4, FRMD3, NLRP8, ADAM2, XRRA1, DLX5, ZNF148, ADAM33, KLHL33, GRM8, PTPRR, TMEM121B, MATN2, TGS1, CPNE1, TTN, RCAN3, REV1, LNP1, AKR7L, GRAMD1A, IST1, AASS, SIK3, KCNH7, COG1, ICAM4, WDFY1, MMP16, LTBP3, ZNF620, GFY, SERPINA9, CEP95, SLC17A3, ZNF846, ACOT11, FEM1B, GBA1, NEK3, CD207, LRRC8A, ASPRV1, RPL28, RIOK1, SEMA4G, OR5M1, EPS15L1, CGB7, MSLN

Column: 43032_2023_1337_MOESM1_ESM.xlsx-Mutated_genes_in_each_group-NC06
Caption: gene expression protein and are predicted to affect the normal expression of the gene (**Supplementary materials**)  Supplementary file1 (XLSX 248 KB)
Genes (351): SEMA4G, L3MBTL4, OR1N1, CEP350, SPIDR, B4GALNT4, MYF6, GPC2, KASH5, H4C2, SOX8, STAG3, IPO5, HOXB7, DNAAF3, ELAC2, NTMT1, MYL3, DNAI3, ACSBG2, SYDE1, TAS2R39, SPATA1, LAMB3, ADH7, GREB1L, XPO6, NOTO, GOLGA5, TH, ALMS1, TRIM16, DDX11, SOX6, ABCA3, NPIPB4, TTN, CACNA1A, CALD1, PITRM1, CENPU, ARFGEF3, F5, MED4, PFKL, CFAP184, EXOC3L1, SPIRE2, KDR, HSPG2, KRTAP1-3, RPL31, NEFH, TRIML2, ZNF541, LRRK1, TMEM191B, NEMF, CCDC136, DNAH5, ANGPTL5, SLCO4A1, TRAF3IP3, SLC67A2, NOL8, HSPH1, SLC44A3, DNAH3, TXNRD1, RHPN2, SLC38A10, ANLN, IP6K3, P2RX6, CROCC, MUC4, MUC20, TMEM120A, ACAD10, CACNA1B, NSMF, EMILIN1, KCNN2, TSPOAP1, TBP, MYO15A, SMPD2, DCHS1, PLOD3, TMPRSS3, MLLT1, OR2T3, WNK1, NDST1, TIMM22, PPIC, PTPRS, ZFHX3, ACTR3C, HOGA1, DNAI7, THSD7A, TEX15, IRX1, DDR2, CLU, PPP4R1, H1-10, FER1L6, ZCCHC18, FARP1, FTSJ3, ZIK1, NXF1, BMP6, EGFLAM, ANKLE1, RERE, ORAI1, GABRB3, TEKT1, GON4L, ARID5B, SLC29A4, NLRC4, PLA2G4D, EPS8, MKI67, NBPF1, LRP5, WDFY3, ACAN, TMEM86B, POLI, RELN, DNAH9, TLN2, ANKEF1, PRR18, BAG6, ARHGEF15, ABCA5, LGMN, LRRC26, SPHKAP, SNX30, RRH, NT5DC4, GIPR, HHAT, SLC25A38, ACY3, DCLRE1B, UTF1, OR4N4, NCKIPSD, AGAP3, GLIS3, ZNF480, MATN2, ANO3, DALRD3, MYH7B, REEP4, LZTR1, PODNL1, PRR16, PSRC1, GCAT, BAIAP2L1, SUPT3H, MDGA2, BEND3, CCDC185, MMUT, IST1, ADGRG4, ETV4, DNAJC5G, PAPPA, PCNX3, RHPN1, MYO15B, NAT8, PHRF1, ZDHHC8, RNF217, SNAPC4, ERLEC1, SDCBP2, PLEKHD1, THSD7B, ADGRV1, ABCC3, C17orf100, CCNB1, CCDC88B, LMTK3, EFCAB13, PDE6A, STAB2, BMS1, EIF5, SIRT5, TMEM260, SNX19, ZBED6, AMPD1, TACC1, DUSP16, CTU2, ZNF521, SDK2, MSH4, ARHGAP1, BTD, TSLIG3C, DEPTOR, UGT2B15, WNT9B, ALDH7A1, SLC9A3, QRICH2, KLHL1, PRDM14, GSPT1, HIP1R, LHB, ESYT2, DPP7, UBXN11, PLAUR, TBC1D8B, HERC6, TREML4, DDHD1, GOLGA3, FAM174B, NDUFV1, BACH2, ATG9B, WDR19, DNAAF8, PSMF1, AUP1, GINS2, ANGEL1, ITPR3, NOTCH4, LBP, SYNJ2, PSMB11, FAM135A, GLRA1, GABRE, FBXO38, KIAA1586, MAGEB4, ACTN2, MDN1, MAPK7, ZNF132, MAPKAPK3, DBH, SHROOM4, KMT2A, C20orf173, P2RX2, MRPL37, ADAM22, PCCB, WBP4, CYP4F2, LRCH3, DNAH12, CELSR2, VPS13C, PTPN18, VEPH1, SGSM1, MAP1B, NMNAT3, CAPN10, MAP7D1, CPLANE1, LTF, LAT, GPAT2, B3GNT9, FAM184B, GOLGA6L2, ZFAT, TAS2R40, PDZRN3, PRAG1, RASD1, ITIH2, LRRC59, TFPI2, SLC24A1, ZNF774, CPSF1, MYO3A, BBS7, FBXO31, ZNF644, TUBAL3, KLK1, EPPK1, C2orf78, HELZ2, KREMEN2, CACNA1E, USP20, TNRC6B, BCAR3, SMG7, AOAH, ATP8B1, FHAD1, NAXE, MAN1B1, TLE6, TNK2, IRF5, SLC10A2, ACTN1, MCTP2, CYP3A4, ABI3BP, ZNF223, EP400, PCF11, MUC13, SLC17A2, CD28, SGK2, BCHE, STIL, PYHIN1, CACNA1H, ATP4B, BPTF, GBP1, DNAJB11, OR5P2, RPGRIP1L, CSMD3, CNOT3, PRPF31, COMMD9

Column: 43032_2023_1337_MOESM1_ESM.xlsx-Mutated_genes_in_each_group-NC07
Caption: gene expression protein and are predicted to affect the normal expression of the gene (**Supplementary materials**)  Supplementary file1 (XLSX 248 KB)
Genes (360): ZFHX3, DCAF6, BAG1, SNAI2, TAS2R38, SPEG, AFF4, SRSF4, RFTN2, PGBD2, GLB1L, AHI1, MSH2, GPLD1, LIMK1, NOTCH4, ITGA3, GAREM2, SSC5D, EPG5, ABCA3, FHDC1, AMFR, CHPF, CCP110, CSMD3, RNF145, USH2A, C3orf18, ZNF536, GFI1, LIMD2, NOTCH1, DBT, MYOM1, PPM1J, NUP93, VWCE, CLTCL1, NCBP3, SRP68, EYS, CCDC40, RERGL, TMEM37, MCUR1, UGT2B4, YTHDC2, LRP6, CILP2, ZSCAN30, SRRT, ACKR5, FCN1, UFL1, EVA1C, GALNT16, TNS4, RTKN2, GLIS3, TBC1D14, CEMIP2, KNTC1, VPS13B, CYP4F11, DBNDD2, CLEC16A, SLC22A11, MUSK, RYR3, UNC80, PFKFB3, AKR1C1, CUL2, SDSL, NBPF9, SLC35F4, ABCC3, PIGC, PRDM7, SRRM2, ARFGEF3, DDX25, CUX1, MTA2, TAPBP, LAMB1, ARHGAP32, RTN4R, ECT2L, DHRS2, CCDC18, PLEKHN1, IST1, ZNF337, FOXO4, TTN, GMCL1, OXR1, PLLP, ENPEP, LHB, WDR73, IFNL1, MINK1, GAD1, PRSS54, DQX1, MZT2A, PRKAA2, APEX2, SLC2A13, RELN, GIMAP6, WEE2, VCL, CC2D1A, SLC37A3, TAS2R19, LARP1, GRIP2, GALK2, ANO6, SH3BP1, OR10A3, STIM1, ATAD3C, ZNG1A, ZNF418, TUT1, LDLRAD1, LRRC47, CCDC88C, IFIH1, ZNF559, DOCK6, C2CD2, KATNAL2, NOD2, KRTAP10-8, NME3, SHANK3, PIK3R4, DSCAM, OR13C4, VEPH1, FBXO7, HELT, POLB, RBBP8, NOC4L, PCYT1A, DNER, MSH6, EPHA10, PPP1R37, CHRM2, NDUFA10, CLPTM1L, ADAMTS15, OR5K2, C1QTNF9, ADD3, DMBX1, COL6A2, LAD1, CPS1, OR6C4, VEGFC, EPHB6, NFATC4, TNN, NPHP3, CTU1, SLC5A6, BAZ2A, ARHGEF40, JPH3, DENND11, FAT1, VSIG2, ZSCAN20, OR13F1, CEP15, U2SURP, ANXA1, PMPCB, SP7, GOLPH3L, CCDC86, BIN1, FSCN3, C1orf159, SLC25A2, PTPRU, S1PR2, HFE, LSM1, TENM2, RCAN3, HR, PCDH8, ATP6V0A4, RARRES1, FRS3, TMC1, RNPEPL1, COPS7A, EIF2AK4, OR52E8, EML6, DYNC2H1, PGA5, A4GALT, PKD1L3, ARNT2, FZD4, MED15, ARHGAP6, GTSF1L, OR10H3, SKOR2, ANGPTL8, TMEM119, BLK, MUC16, ATAD3B, ASXL1, MYOCD, CLEC4D, ABCG2, ASIC1, WDR86, ITGB4, CRACR2B, PTGR3, PLA2G4D, LAMA3, VPS13A, LTBP1, AHNAK, MYO5B, ACIN1, WIPF2, ZFP3, GPC1, SCIN, DFFB, MYOM2, LCORL, OPTN, R3HDM1, CGN, KRT34, CACNA1H, SPRR3, NR2C2AP, ASTN1, GNL1, PDK4, TPST1, PHYH, SPATA20, RHBG, LITAF, DYNLT2B, PPP2R3C, TNS1, AUP1, FKBP15, ATN1, NDUFA9, ADAMTS7, SOWAHB, NAV1, MAPK15, CT47B1, NOP16, PYM1, SETX, OR5T2, PSMB1, VAMP5, GPBAR1, DMKN, MYO3B, LRP2, SNX29, NOX4, CAMTA1, PLET1, PNISR, LAMA5, NXF1, PCDHA9, HEG1, ADRA2B, CHMP4B, USP26, CKAP5, RPL10L, CCDC59, FBXO28, FCGBP, DMBT1, NPIPB5, DPM2, GIPR, MORC4, RNF115, FRMD8, KNL1, ATL1, RBPJ, CEL, TRIM65, ITGA8, FRMD5, PIEZO1, ZNF780A, NCOR1, PRODH2, PHC2, PLCG2, PITRM1, ATG2A, SENP7, BRAF, HIVEP3, GLIPR1L1, C10orf71, PSD3, GPRIN1, CHRNB1, HOXA3, ENTPD6, TOE1, DXO, MLLT1, MPDZ, TDRD15, LTBP4, ZBTB22, TULP3, STXBP2, DNAAF11, DNAH1, USHBP1, HS3ST1, MUC12, LARP4B, ANKUB1, RASAL2, BARHL2, FAM174B, NME6, PKP3, CSMD1, MRPL9, IP6K3
